Paper: PMC8831987
Source: Rummagene, which extracts columns of genes from supplementary tables. Genes are given as human symbols even where the study used another organism, and not in the table's order.

Column: JCMM-26-1083-s008.docx-0-Protein
Caption: microarray sections using immunohistochemistry. 17 The antibodies and their dilutions are provided in Table **S1**  Table S1  Click here for additional data file
Genes (7): FOXP3 NCR1 CD8A CD68 KIT FGL2 ANO1

Column: JCMM-26-1083-s011.docx-0-Target
Caption: directed to the selected leukocyte antigen (Rockland). The antibodies used are provided in Table **S2**  Table S2  Click here for additional data file
Genes (5): FOXP3 NCR1 CD68 KIT CD8A
